Paper: PMC4879654
Source: Rummagene, which extracts columns of genes from supplementary tables. Genes are given as human symbols even where the study used another organism, and not in the table's order.

Column: main.nxml--Gene_name
Caption: groups yielded 56 differentially regulated proteins (Table 3, Table 4, Table 5, Table 6, **Table 7**)  Proteins that were differentially regulated between FTD and SMC (no specific pathologic subtype)SPTBN5RAD23BAP2B1CFDYKL-40
Genes (5): AP2B1, CFD, CHI3L1, RAD23B, SPTBN5
